Paper: PMC2802335
Source: Rummagene, which extracts columns of genes from supplementary tables. Genes are given as human symbols even where the study used another organism, and not in the table's order.

Column: v1.xml-Table_1-Gene_Symbol
Genes (8): MAPK9, PAK2, MYC, BCL2, BRAF, ZFP36L1, PTK2, CR2

Column: v1.xml-Table_2-Gene_symbol
Genes (12): IL7R, ALDH2, TRA2A, GNAS, ENO2, CREB1, CAMK2D, EBF1, IFNGR1, ANKRD13A, FZD3, CREB3L2
